Paper: PMC10013873 (part 3 of 7)
Gene lists read by software from the paper's tables and supplementary files (Rummagene). Names were converted to human gene symbols, whatever the organism studied; row order is not kept.

Column: pnas.2206758120.sd14.xlsx-Dataset_S14-Unnamed_273
Caption: Dataset S014 (XLSX)  Click here for additional data file
Genes (7): EVL, LANCL1, PRAMEF20, HNRNPH1, HNRNPA3, ATP5F1A, AGAP2

Column: pnas.2206758120.sd14.xlsx-Dataset_S14-Unnamed_274
Caption: Dataset S014 (XLSX)  Click here for additional data file
Genes (8): HNRNPK, WDR7, APBA1, OSBPL6, S100A7, ATIC, HSP90AA1, AP2A1

Column: pnas.2206758120.sd14.xlsx-Dataset_S14-Unnamed_275
Caption: Dataset S014 (XLSX)  Click here for additional data file
Genes (8): NTRK2, CDC42BPB, HNRNPUL1, AGPS, ARPC2, ARFGEF1, MBP, S100A1

Column: pnas.2206758120.sd14.xlsx-Dataset_S14-Unnamed_276
Caption: Dataset S014 (XLSX)  Click here for additional data file
Genes (8): COL5A2, HSPD1, KIFC2, KLC1, BSG, TERT, ILF2, PNKD

Column: pnas.2206758120.sd14.xlsx-Dataset_S14-Unnamed_277
Caption: Dataset S014 (XLSX)  Click here for additional data file
Genes (8): CRTC2, TUBA4A, SGTA, NCKAP1, BRF1, ATP6V0A1, ICA1L, ITPR3

Column: pnas.2206758120.sd14.xlsx-Dataset_S14-Unnamed_278
Caption: Dataset S014 (XLSX)  Click here for additional data file
Genes (8): DNAJB2, IKZF5, PIP5K1C, BTBD6, FAM91A1, UBAP2L, DMWD, COL3A1

Column: pnas.2206758120.sd14.xlsx-Dataset_S14-Unnamed_279
Caption: Dataset S014 (XLSX)  Click here for additional data file
Genes (8): ITGB1, DES, GABRB3, AQP10, NTRK3, GLS, EEF2, ZIC1

Column: pnas.2206758120.sd14.xlsx-Dataset_S14-Unnamed_280
Caption: Dataset S014 (XLSX)  Click here for additional data file
Genes (7): STAT1, OTUD7A, KANSL1, ATP8B2, SLC4A3, ATG9A, AP2M1

Column: pnas.2206758120.sd14.xlsx-Dataset_S14-Unnamed_281
Caption: Dataset S014 (XLSX)  Click here for additional data file
Genes (8): MAP7D1, SF3B1, EPHA4, STXBP2, KDM3A, PRDM13, EMC7, TDRD10

Column: pnas.2206758120.sd14.xlsx-Dataset_S14-Unnamed_282
Caption: Dataset S014 (XLSX)  Click here for additional data file
Genes (8): COL5A3, KIAA0586, FLAD1, UNC5A, SLC39A10, SLC12A6, LINGO3, FARSB

Column: pnas.2206758120.sd14.xlsx-Dataset_S14-Unnamed_283
Caption: Dataset S014 (XLSX)  Click here for additional data file
Genes (8): DCST1, DNM2, C15orf62, HECW2, ACSL3, KLF10, TTC7B, KSR2

Column: pnas.2206758120.sd14.xlsx-Dataset_S14-Unnamed_284
Caption: Dataset S014 (XLSX)  Click here for additional data file
Genes (8): PRDX2, SERPINE2, CFLAR, KPNB1, TRIM46, RPTOR, PRICKLE2, RPAP1

Column: pnas.2206758120.sd14.xlsx-Dataset_S14-Unnamed_285
Caption: Dataset S014 (XLSX)  Click here for additional data file
Genes (8): STARD9, LARP7, THBS3, SATB2, DOCK10, FBN1, NLGN3, CALR

Column: pnas.2206758120.sd14.xlsx-Dataset_S14-Unnamed_286
Caption: Dataset S014 (XLSX)  Click here for additional data file
Genes (8): CDAN1, RBM25, EML2, BMPR2, LATS1, GBA1, IRS1, PRKACA

Column: pnas.2206758120.sd14.xlsx-Dataset_S14-Unnamed_287
Caption: Dataset S014 (XLSX)  Click here for additional data file
Genes (8): UNC13A, RUSC1, HIRA, TUBGCP4, MFF, ADAM23, LBR, PFKM

Column: pnas.2206758120.sd14.xlsx-Dataset_S14-Unnamed_288
Caption: Dataset S014 (XLSX)  Click here for additional data file
Genes (8): PSMD1, RAB3A, LDB1, INO80D, VPS41, ASH1L, CAD, DUOXA2

Column: pnas.2206758120.sd14.xlsx-Dataset_S14-Unnamed_289
Caption: Dataset S014 (XLSX)  Click here for additional data file
Genes (8): LDLRAD4, GP5, MAP2, NGEF, DAP3, HNRNPUL1, UQCRFS1, DUOX1

Column: pnas.2206758120.sd14.xlsx-Dataset_S14-Unnamed_290
Caption: Dataset S014 (XLSX)  Click here for additional data file
Genes (8): LEMD2, POP4, GON4L, AP4E1, AGAP1, ERBB4, HSPA5, ATG16L1

Column: pnas.2206758120.sd14.xlsx-Dataset_S14-Unnamed_291
Caption: Dataset S014 (XLSX)  Click here for additional data file
Genes (8): AGO1, LEO1, LMNB1, AGAP1, SPTBN4, XRCC5, SYT11, UBC

Column: pnas.2206758120.sd14.xlsx-Dataset_S14-Unnamed_292
Caption: Dataset S014 (XLSX)  Click here for additional data file
Genes (8): ARHGEF2, EEF2, CCPG1, RABAC1, NDUFA10, LRRC27, ZMYM3, ARPC2

Column: pnas.2206758120.sd14.xlsx-Dataset_S14-Unnamed_293
Caption: Dataset S014 (XLSX)  Click here for additional data file
Genes (8): RFX7, DHX38, KCNB1, MEF2D, LRRC8A, ATP1A3, GPC1, USP37

Column: pnas.2206758120.sd14.xlsx-Dataset_S14-Unnamed_294
Caption: Dataset S014 (XLSX)  Click here for additional data file
Genes (8): IQGAP3, GABBR2, LRRC8D, EPHA4, KIF1A, NAPA, USP5, TCF12

Column: pnas.2206758120.sd14.xlsx-Dataset_S14-Unnamed_295
Caption: Dataset S014 (XLSX)  Click here for additional data file
Genes (8): USP49, PPP1R7, POLR2M, SPEG, NAXE, LUC7L2, SPHK2, ABR

Column: pnas.2206758120.sd14.xlsx-Dataset_S14-Unnamed_296
Caption: Dataset S014 (XLSX)  Click here for additional data file
Genes (8): DDX24, ARHGAP45, TRIP12, PPFIA3, MYO1E, LYSMD1, HDLBP, INSRR

Column: pnas.2206758120.sd14.xlsx-Dataset_S14-Unnamed_297
Caption: Dataset S014 (XLSX)  Click here for additional data file
Genes (7): NCDN, MANEAL, PEAR1, AGO2, AP2A1, PSMD1, ICE2

Column: pnas.2206758120.sd14.xlsx-Dataset_S14-Unnamed_298
Caption: Dataset S014 (XLSX)  Click here for additional data file
Genes (8): DNM1, PPP2R1A, VPS13C, MATR3, ARHGEF11, VARS1, CHL1, NUCLEOLIN

Column: pnas.2206758120.sd14.xlsx-Dataset_S14-Unnamed_299
Caption: Dataset S014 (XLSX)  Click here for additional data file
Genes (8): MCM7, PRKCG, GIGYF2, GRM7, ETV3, HERC1, CLCN3, GLUD1

Column: pnas.2206758120.sd14.xlsx-Dataset_S14-Unnamed_300
Caption: Dataset S014 (XLSX)  Click here for additional data file
Genes (8): CSNK2A1, ATG16L1, KCNB1, CD1A, SRGAP3, KCNQ2, MEPCE, ZWILCH

Column: pnas.2206758120.sd14.xlsx-Dataset_S14-Unnamed_301
Caption: Dataset S014 (XLSX)  Click here for additional data file
Genes (8): KCNQ3, AGAP1, SNPH, OR6P1, HNRNPUL1, MGAT1, MTMR14, CORO2B

Column: pnas.2206758120.sd14.xlsx-Dataset_S14-Unnamed_302
Caption: Dataset S014 (XLSX)  Click here for additional data file
Genes (8): ANP32A, HDAC4, PLCB1, OR10Z1, ARPC4, MLF2, SOBP, SAFB2

Column: pnas.2206758120.sd14.xlsx-Dataset_S14-Unnamed_303
Caption: Dataset S014 (XLSX)  Click here for additional data file
Genes (8): NR2E3, NIPBL, SNAP25, COPG1, SEC13, MLLT10, SPTA1, ILKAP

Column: pnas.2206758120.sd14.xlsx-Dataset_S14-Unnamed_304
Caption: Dataset S014 (XLSX)  Click here for additional data file
Genes (8): PYHIN1, TIGD5, HDLBP, NAPB, MORN4, GRAMD2A, ATP2B2, OXR1

Column: pnas.2206758120.sd14.xlsx-Dataset_S14-Unnamed_305
Caption: Dataset S014 (XLSX)  Click here for additional data file
Genes (8): SCAMP2, SRC, SYN2, MSANTD3, IFI16, MED16, KIF1A, DLG4

Column: pnas.2206758120.sd14.xlsx-Dataset_S14-Unnamed_306
Caption: Dataset S014 (XLSX)  Click here for additional data file
Genes (8): GRM7, EPB41L1, ACKR1, MSI2, RAF1, YWHAB, CACNA1D, NRG4

Column: pnas.2206758120.sd14.xlsx-Dataset_S14-Unnamed_307
Caption: Dataset S014 (XLSX)  Click here for additional data file
Genes (7): MSL2, HYKK, PPP6R1, CNTN4, TLE3, GNAS, CAND2

Column: pnas.2206758120.sd14.xlsx-Dataset_S14-Unnamed_308
Caption: Dataset S014 (XLSX)  Click here for additional data file
Genes (8): ITPR1, MXI1, NDST1, TUBB1, FCRL6, IQSEC1, ADAMTS7, EP400

Column: pnas.2206758120.sd14.xlsx-Dataset_S14-Unnamed_309
Caption: Dataset S014 (XLSX)  Click here for additional data file
Genes (8): TRIM71, DNAJC5, NACA, RFTN1, MTHFS, SRGAP3, CFAP45, NCAM1

Column: pnas.2206758120.sd14.xlsx-Dataset_S14-Unnamed_310
Caption: Dataset S014 (XLSX)  Click here for additional data file
Genes (8): RAB5A, NADK2, ST20-MTHFS, ATP5PF, PDE8B, IGSF9, BRPF1, CAND1

Column: pnas.2206758120.sd14.xlsx-Dataset_S14-Unnamed_311
Caption: Dataset S014 (XLSX)  Click here for additional data file
Genes (7): SYNJ1, SETD5, TRIM9, NKIRAS1, TTLL7, ATP1A4, NDUFAF3

Column: pnas.2206758120.sd14.xlsx-Dataset_S14-Unnamed_312
Caption: Dataset S014 (XLSX)  Click here for additional data file
Genes (8): HCN2, COPA, ATP5PO, NEDD4L, HAPLN3, JAK1, CMC1, ATP2B2

Column: pnas.2206758120.sd14.xlsx-Dataset_S14-Unnamed_313
Caption: Dataset S014 (XLSX)  Click here for additional data file
Genes (8): NDUFV3, KCNK3, AZI2, NR1D2, VANGL2, POLG, FCHO1, SLC6A1

Column: pnas.2206758120.sd14.xlsx-Dataset_S14-Unnamed_314
Caption: Dataset S014 (XLSX)  Click here for additional data file
Genes (8): INTS3, MAP3K12, DYNC1LI1, NSMAF, ARHGAP30, CHD2, RAF1, PFKL

Column: pnas.2206758120.sd14.xlsx-Dataset_S14-Unnamed_315
Caption: Dataset S014 (XLSX)  Click here for additional data file
Genes (8): LPIN2, CLASP2, PLCB3, USP21, S100B, METTL26, NUP50, IQSEC1

Column: pnas.2206758120.sd14.xlsx-Dataset_S14-Unnamed_316
Caption: Dataset S014 (XLSX)  Click here for additional data file
Genes (8): SLC25A18, TNPO2, NOXO1, PDCD6IP, FCGR3B, FGD5, OSGIN2, KDM2B

Column: pnas.2206758120.sd14.xlsx-Dataset_S14-Unnamed_317
Caption: Dataset S014 (XLSX)  Click here for additional data file
Genes (8): TOP1, PAIP1, FCGR2B, ATP6V1E1, ZNF598, PLCD1, DPP8, NR2C2

Column: pnas.2206758120.sd14.xlsx-Dataset_S14-Unnamed_318
Caption: Dataset S014 (XLSX)  Click here for additional data file
Genes (8): PCED1A, ABCA3, ACAA1, TUBA8, ANKRD28, RUSC1, FCRLA, ATP2A2

Column: pnas.2206758120.sd14.xlsx-Dataset_S14-Unnamed_319
Caption: Dataset S014 (XLSX)  Click here for additional data file
Genes (8): OLFML2B, WDR48, LARS2, ANAPC1, SNAP29, PLCL2, PDE8A, SRRM2

Column: pnas.2206758120.sd14.xlsx-Dataset_S14-Unnamed_320
Caption: Dataset S014 (XLSX)  Click here for additional data file
Genes (8): ADCY9, PACS2, PDIK1L, RPSA, MAPK1, VGF, DDR2, RARB

Column: pnas.2206758120.sd14.xlsx-Dataset_S14-Unnamed_321
Caption: Dataset S014 (XLSX)  Click here for additional data file
Genes (8): AP1B1, MGRN1, THRB, RPL14, SUPT6H, PIGP, EIF4G2, PBX1

Column: pnas.2206758120.sd14.xlsx-Dataset_S14-Unnamed_322
Caption: Dataset S014 (XLSX)  Click here for additional data file
Genes (8): SNAP91, PIK3R3, ATP1B1, YWHAH, CTNNB1, DHX8, PMM2, KAT2B

Column: pnas.2206758120.sd14.xlsx-Dataset_S14-Unnamed_323
Caption: Dataset S014 (XLSX)  Click here for additional data file
Genes (7): TOP2B, HIGD1A, SYN3, PLCG1, PLXNB1, KIFAP3, ADCY5

Column: pnas.2206758120.sd14.xlsx-Dataset_S14-Unnamed_324
Caption: Dataset S014 (XLSX)  Click here for additional data file
Genes (8): IL27, AGAP3, NTMT2, POLE3, TRIM71, ACO2, SACM1L, HECW1

Column: pnas.2206758120.sd14.xlsx-Dataset_S14-Unnamed_325
Caption: Dataset S014 (XLSX)  Click here for additional data file
Genes (8): POLR3B, SH2B1, TLK2, NDUFA6, GTF3C2, CNOT10, PTPN23, GORAB

Column: pnas.2206758120.sd14.xlsx-Dataset_S14-Unnamed_326
Caption: Dataset S014 (XLSX)  Click here for additional data file
Genes (8): PRRC2C, TAOK2, BCAN, CLASP2, EPM2AIP1, SAMM50, POU2F1, CSPG5

Column: pnas.2206758120.sd14.xlsx-Dataset_S14-Unnamed_327
Caption: Dataset S014 (XLSX)  Click here for additional data file
Genes (8): MYOC, PDHA1, UBP1, SRCAP, PPP1CB, DHX30, GRM4, NPR2

Column: pnas.2206758120.sd14.xlsx-Dataset_S14-Unnamed_328
Caption: Dataset S014 (XLSX)  Click here for additional data file
Genes (7): CASK, MAP4, ITSN1, PRDM15, TRAK2, VAMP4, SCN5A

Column: pnas.2206758120.sd14.xlsx-Dataset_S14-Unnamed_329
Caption: Dataset S014 (XLSX)  Click here for additional data file
Genes (8): WDR48, ADARB1, RALGDS, CTCF, SYN1, UQCRC1, PRDM2, SLC9C2

Column: pnas.2206758120.sd14.xlsx-Dataset_S14-Unnamed_330
Caption: Dataset S014 (XLSX)  Click here for additional data file
Genes (8): KLHL20, EXTL3, STAG2, NCKIPSD, PRKAR1B, NIP7, ACVR2B, SYP

Column: pnas.2206758120.sd14.xlsx-Dataset_S14-Unnamed_331
Caption: Dataset S014 (XLSX)  Click here for additional data file
Genes (8): CTNNB1, GRIK3, PRPSAP2, TERF2, MAP4K1, DLG3, DARS2, PRKAR2A

Column: pnas.2206758120.sd14.xlsx-Dataset_S14-Unnamed_332
Caption: Dataset S014 (XLSX)  Click here for additional data file
Genes (8): ZFHX3, RC3H1, WDR6, NKTR, ZMIZ2, PRPS1, PSMG2, HDLBP

Column: pnas.2206758120.sd14.xlsx-Dataset_S14-Unnamed_333
Caption: Dataset S014 (XLSX)  Click here for additional data file
Genes (7): PTGES2, SLC8A2, SDR42E1, FAM120C, ZNF445, TNN, SLC25A5

Column: pnas.2206758120.sd14.xlsx-Dataset_S14-Unnamed_334
Caption: Dataset S014 (XLSX)  Click here for additional data file
Genes (7): SNRK, RBM17, GPX1, MEAK7, COP1, NRF1, TCAF1

Column: pnas.2206758120.sd14.xlsx-Dataset_S14-Unnamed_335
Caption: Dataset S014 (XLSX)  Click here for additional data file
Genes (8): SEC16B, SBK1, HK1, ZC3H18, RHOA, L1CAM, SETD2, RCC2

Column: pnas.2206758120.sd14.xlsx-Dataset_S14-Unnamed_336
Caption: Dataset S014 (XLSX)  Click here for additional data file
Genes (8): ANKRD11, RCOR3, ABL2, GDI1, BSN, SEZ6L2, HERC1, DHX30

Column: pnas.2206758120.sd14.xlsx-Dataset_S14-Unnamed_337
Caption: Dataset S014 (XLSX)  Click here for additional data file
Genes (7): CAMKV, SOAT1, RGMA, PITPNA, STOX2, SMARCC1, NEFL

Column: pnas.2206758120.sd14.xlsx-Dataset_S14-Unnamed_338
Caption: Dataset S014 (XLSX)  Click here for additional data file
Genes (7): SYNPO, PRPF8, RHNO1, TDRD5, GNAI2, NOMO1, MAP4

Column: pnas.2206758120.sd14.xlsx-Dataset_S14-Unnamed_339
Caption: Dataset S014 (XLSX)  Click here for additional data file
Genes (7): OVCA2, ZNF26, CACNA2D2, CELSR3, TOR1AIP2, MIB1, RNF138

Column: pnas.2206758120.sd14.xlsx-Dataset_S14-Unnamed_340
Caption: Dataset S014 (XLSX)  Click here for additional data file
Genes (6): GABBR1, RNF166, DOCK3, TOR1AIP1, QRICH1, ANKRD52

Column: pnas.2206758120.sd14.xlsx-Dataset_S14-Unnamed_341
Caption: Dataset S014 (XLSX)  Click here for additional data file
Genes (7): P2RX5, GRM2, RNF24, CEP350, PCDHGC3, DOT1L, USP19

Column: pnas.2206758120.sd14.xlsx-Dataset_S14-Unnamed_342
Caption: Dataset S014 (XLSX)  Click here for additional data file
Genes (7): ENO3, MR1, AP2A2, BSN, RNF34, ARHGEF2, ABHD14B

Column: pnas.2206758120.sd14.xlsx-Dataset_S14-Unnamed_343
Caption: Dataset S014 (XLSX)  Click here for additional data file
Genes (7): SLIT1, PHF23, TKT, RNF4, RBM5, CACNA1E, PDE2A

Column: pnas.2206758120.sd14.xlsx-Dataset_S14-Unnamed_344
Caption: Dataset S014 (XLSX)  Click here for additional data file
Genes (7): GABBR2, RNH1, ZNF648, CAMKV, WRAP53, CACNA2D3, UBTF

Column: pnas.2206758120.sd14.xlsx-Dataset_S14-Unnamed_345
Caption: Dataset S014 (XLSX)  Click here for additional data file
Genes (7): KDM6B, GRIN1, ERC2, RNPS1, POGK, SEMA3F, DHX9

Column: pnas.2206758120.sd14.xlsx-Dataset_S14-Unnamed_346
Caption: Dataset S014 (XLSX)  Click here for additional data file
Genes (7): ZCCHC14, LAMC1, RPL13, RBM6, APPL1, CHD3, NCKAP1

Column: pnas.2206758120.sd14.xlsx-Dataset_S14-Unnamed_347
Caption: Dataset S014 (XLSX)  Click here for additional data file
Genes (7): SLMAP, AP1B1, MYH10, SMG7, RTN4, CBX4, RBM15B

Column: pnas.2206758120.sd14.xlsx-Dataset_S14-Unnamed_348
Caption: Dataset S014 (XLSX)  Click here for additional data file
Genes (7): RUFY2, CDK11B, DOCK3, MYH2, AP2B1, RGL1, PDHB

Column: pnas.2206758120.sd14.xlsx-Dataset_S14-Unnamed_349
Caption: Dataset S014 (XLSX)  Click here for additional data file
Genes (7): DCAF6, S100PBP, EDEM3, PITPNM1, FAM107A, CACNA2D2, DNAH9

Column: pnas.2206758120.sd14.xlsx-Dataset_S14-Unnamed_350
Caption: Dataset S014 (XLSX)  Click here for additional data file
Genes (7): PIK3CD, TRAK1, CADPS, SAE1, RAD54L2, HMCN1, ARHGAP44

Column: pnas.2206758120.sd14.xlsx-Dataset_S14-Unnamed_351
Caption: Dataset S014 (XLSX)  Click here for additional data file
Genes (7): PRICKLE2, PBRM1, RAI1, ZNF775, ZHX3, SDC1, PRG4

Column: pnas.2206758120.sd14.xlsx-Dataset_S14-Unnamed_352
Caption: Dataset S014 (XLSX)  Click here for additional data file
Genes (7): SMCR8, SENP1, TPR, CACNA1D, KIF5C, RIOX2, MED14

Column: pnas.2206758120.sd14.xlsx-Dataset_S14-Unnamed_353
Caption: Dataset S014 (XLSX)  Click here for additional data file
Genes (7): SLITRK5, TOMM70, ARHGEF3, INPP5D, RGS1, SLC47A2, SERINC2

Column: pnas.2206758120.sd14.xlsx-Dataset_S14-Unnamed_354
Caption: Dataset S014 (XLSX)  Click here for additional data file
Genes (7): CACNA2D3, PPP6R2, SET, RPL24, BLTP2, RGS2, USP34

Column: pnas.2206758120.sd14.xlsx-Dataset_S14-Unnamed_355
Caption: Dataset S014 (XLSX)  Click here for additional data file
Genes (7): ADAMTSL2, TAGLN3, SETBP1, SFMBT1, RO60, AAK1, PHF12

Column: pnas.2206758120.sd14.xlsx-Dataset_S14-Unnamed_356
Caption: Dataset S014 (XLSX)  Click here for additional data file
Genes (7): PRAMEF15, TP53I13, SFR1, ERC2, ARVCF, CDC73, ATP6V1A

Column: pnas.2206758120.sd14.xlsx-Dataset_S14-Unnamed_357
Caption: Dataset S014 (XLSX)  Click here for additional data file
Genes (7): TASOR, IPO13, GAP43, PRAMEF9, B3GALT2, SHARPIN, EFCAB5

Column: pnas.2206758120.sd14.xlsx-Dataset_S14-Unnamed_358
Caption: Dataset S014 (XLSX)  Click here for additional data file
Genes (7): SIRT1, LSAMP, PACS1, KCNT2, CPD, SEMA3B, PRKCD

Column: pnas.2206758120.sd14.xlsx-Dataset_S14-Unnamed_359
Caption: Dataset S014 (XLSX)  Click here for additional data file
Genes (7): ILF3, GSK3B, NF1, SH3BP4, SLAIN1, ASPM, SLMAP

Column: pnas.2206758120.sd14.xlsx-Dataset_S14-Unnamed_360
Caption: Dataset S014 (XLSX)  Click here for additional data file
Genes (7): SLC1A4, NDUFB4, LRP8, UTP6, ZBTB41, MAGI1, CNTNAP1

Column: pnas.2206758120.sd14.xlsx-Dataset_S14-Unnamed_361
Caption: Dataset S014 (XLSX)  Click here for additional data file
Genes (7): LIG3, TRIM37, CRB1, GOLGB1, PRKCG, SLC20A2, MITF

Column: pnas.2206758120.sd14.xlsx-Dataset_S14-Unnamed_362
Caption: Dataset S014 (XLSX)  Click here for additional data file
Genes (7): FOXA1, FOXP1, KPNA1, C1orf53, DNAJC6, GGNBP2, SLC38A6

Column: pnas.2206758120.sd14.xlsx-Dataset_S14-Unnamed_363
Caption: Dataset S014 (XLSX)  Click here for additional data file
Genes (7): FOXG1, PIP4K2B, PTPRC, ROBO2, SMAD1, SLC8A1, KALRN

Column: pnas.2206758120.sd14.xlsx-Dataset_S14-Unnamed_364
Caption: Dataset S014 (XLSX)  Click here for additional data file
Genes (7): FOXO3, SNX4, DLG2, SMAD2, TOMM70, SMARCE1, KIF14

Column: pnas.2206758120.sd14.xlsx-Dataset_S14-Unnamed_365
Caption: Dataset S014 (XLSX)  Click here for additional data file
Genes (7): KRTAP4-1, ALDH1L1, SMPD4, NFKBIZ, ARHGAP35, CACNA1S, DLGAP2

Column: pnas.2206758120.sd14.xlsx-Dataset_S14-Unnamed_366
Caption: Dataset S014 (XLSX)  Click here for additional data file
Genes (7): IGFN1, CHCHD6, KCNJ3, ARHGAP31, R3HDM2, SNAPC2, JUP

Column: pnas.2206758120.sd14.xlsx-Dataset_S14-Unnamed_367
Caption: Dataset S014 (XLSX)  Click here for additional data file
Genes (7): NAV1, PLXNA1, DLGAP1, RUNDC1, U2SURP, SNX5, USF3

Column: pnas.2206758120.sd14.xlsx-Dataset_S14-Unnamed_368
Caption: Dataset S014 (XLSX)  Click here for additional data file
Genes (7): BRCA1, RPN1, IPO9, AP2A1, GSK3B, ABR, SNX6

Column: pnas.2206758120.sd14.xlsx-Dataset_S14-Unnamed_369
Caption: Dataset S014 (XLSX)  Click here for additional data file
Genes (7): SLC4A1, RAB7A, DNMT3A, STXBP5L, INPP4A, GPR37L1, SOCS5

Column: pnas.2206758120.sd14.xlsx-Dataset_S14-Unnamed_370
Caption: Dataset S014 (XLSX)  Click here for additional data file
Genes (7): SLC25A39, SP3, PTPN7, COPG1, KPNA1, NR2F2, ZC3H7B

Column: pnas.2206758120.sd14.xlsx-Dataset_S14-Unnamed_371
Caption: Dataset S014 (XLSX)  Click here for additional data file
Genes (7): SQSTM1, KDM5B, GRIK5, DBF4B, KALRN, CAMK2A, DNAJC13

Column: pnas.2206758120.sd14.xlsx-Dataset_S14-Unnamed_372
Caption: Dataset S014 (XLSX)  Click here for additional data file
Genes (7): CLSTN1, PLXNA1, KLHL12, SRSF5, CLCN4, SRPRB, NMT1

Column: pnas.2206758120.sd14.xlsx-Dataset_S14-Unnamed_373
Caption: Dataset S014 (XLSX)  Click here for additional data file
Genes (7): FMOD, SSBP3, MAP3K14, RUVBL1, KCNC3, RAB6B, FHIP1B

Column: pnas.2206758120.sd14.xlsx-Dataset_S14-Unnamed_374
Caption: Dataset S014 (XLSX)  Click here for additional data file
Genes (6): ARHGEF2, LRRC37A2, MRAS, ATP2B4, SEC61A1, HIC1

Column: pnas.2206758120.sd14.xlsx-Dataset_S14-Unnamed_375
Caption: Dataset S014 (XLSX)  Click here for additional data file
Genes (7): STAG2, ZC3H11A, COPB2, SPAG9, ISY1-RAB43, REPIN1, EPHA4

Column: pnas.2206758120.sd14.xlsx-Dataset_S14-Unnamed_376
Caption: Dataset S014 (XLSX)  Click here for additional data file
Genes (7): PFN2, STMN3, COPG1, CDK5R2, ANKFN1, KISS1, DLGAP4

Column: pnas.2206758120.sd14.xlsx-Dataset_S14-Unnamed_377
Caption: Dataset S014 (XLSX)  Click here for additional data file
Genes (7): CTR9, KCNH1, PLEKHA6, ISY1, TSPOAP1, MLF1, SYPL1

Column: pnas.2206758120.sd14.xlsx-Dataset_S14-Unnamed_378
Caption: Dataset S014 (XLSX)  Click here for additional data file
Genes (7): PLXND1, TRIM37, PIK3C2B, ELMO1, TARBP2, EMC1, TNIK

Column: pnas.2206758120.sd14.xlsx-Dataset_S14-Unnamed_379
Caption: Dataset S014 (XLSX)  Click here for additional data file
Genes (7): PDZD4, IQSEC3, TBC1D5, NFASC, PPM1D, DNAJC13, NLGN1

Column: pnas.2206758120.sd14.xlsx-Dataset_S14-Unnamed_380
Caption: Dataset S014 (XLSX)  Click here for additional data file
Genes (7): RBBP5, ATP2C1, MED13, TCHP, PIK3CA, SHANK1, TAOK1

Column: pnas.2206758120.sd14.xlsx-Dataset_S14-Unnamed_381
Caption: Dataset S014 (XLSX)  Click here for additional data file
Genes (7): NUAK2, KALRN, GNB4, TLK2, PHF12, TDRD3, EPHB1

Column: pnas.2206758120.sd14.xlsx-Dataset_S14-Unnamed_382
Caption: Dataset S014 (XLSX)  Click here for additional data file
Genes (7): PEX5L, CDK18, TANC2, TEX10, TOPBP1, EEF1A2, SALL2

Column: pnas.2206758120.sd14.xlsx-Dataset_S14-Unnamed_383
Caption: Dataset S014 (XLSX)  Click here for additional data file
Genes (7): TMEM184B, GPRIN1, UNK, STAG1, PSMD12, DNAJC19, PM20D1

Column: pnas.2206758120.sd14.xlsx-Dataset_S14-Unnamed_384
Caption: Dataset S014 (XLSX)  Click here for additional data file
Genes (7): PTK2B, TMEM237, SRGAP2, MCCC1, ATRX, AMZ2, COPB2

Column: pnas.2206758120.sd14.xlsx-Dataset_S14-Unnamed_385
Caption: Dataset S014 (XLSX)  Click here for additional data file
Genes (6): PIK3CB, TOB1, RAPGEF4, MAP6D1, ABCA8, SOX9

Column: pnas.2206758120.sd14.xlsx-Dataset_S14-Unnamed_386
Caption: Dataset S014 (XLSX)  Click here for additional data file
Genes (7): PHF20, TLE4, ARMC8, AP2M1, FADS6, TYSND1, RASSF5

Column: pnas.2206758120.sd14.xlsx-Dataset_S14-Unnamed_387
Caption: Dataset S014 (XLSX)  Click here for additional data file
Genes (7): PFKFB2, UBAP2L, METTL23, ABCF3, XRN1, GARNL3, LRRC8A

Column: pnas.2206758120.sd14.xlsx-Dataset_S14-Unnamed_388
Caption: Dataset S014 (XLSX)  Click here for additional data file
Genes (7): U2SURP, DNAH17, UBE2I, PSMD2, PNPLA6, PTPRN2, C4BPB

Column: pnas.2206758120.sd14.xlsx-Dataset_S14-Unnamed_389
Caption: Dataset S014 (XLSX)  Click here for additional data file
Genes (7): CBX4, CR1, UBA1, SCN1A, EIF4G1, MED12L, UBE2L3

Column: pnas.2206758120.sd14.xlsx-Dataset_S14-Unnamed_390
Caption: Dataset S014 (XLSX)  Click here for additional data file
Genes (7): KIF21B, CR1L, ATP1A2, MAGEF1, DHX36, RNF213, UBE2Q2

Column: pnas.2206758120.sd14.xlsx-Dataset_S14-Unnamed_391
Caption: Dataset S014 (XLSX)  Click here for additional data file
Genes (7): VPS8, OGDH, PLXNA2, UCHL5, GMPS, DUS1L, LMTK3

Column: pnas.2206758120.sd14.xlsx-Dataset_S14-Unnamed_392
Caption: Dataset S014 (XLSX)  Click here for additional data file
Genes (7): FLNC, ATP1A1, UGP2, SLC16A3, EIF4A2, TIPARP, LAMB3

Column: pnas.2206758120.sd14.xlsx-Dataset_S14-Unnamed_393
Caption: Dataset S014 (XLSX)  Click here for additional data file
Genes (7): DSG3, OPA1, PSD, MED23, UPF2, UTP25, MECOM

Column: pnas.2206758120.sd14.xlsx-Dataset_S14-Unnamed_394
Caption: Dataset S014 (XLSX)  Click here for additional data file
Genes (7): SYT14, GAREM1, EIF3A, TMEM132A, APOD, KPNA4, USF1

Column: pnas.2206758120.sd14.xlsx-Dataset_S14-Unnamed_395
Caption: Dataset S014 (XLSX)  Click here for additional data file
Genes (7): NTNG2, ASXL3, ATP9A, USP1, DLG1, PHC3, HHAT

Column: pnas.2206758120.sd14.xlsx-Dataset_S14-Unnamed_396
Caption: Dataset S014 (XLSX)  Click here for additional data file
Genes (7): FNDC3B, BDH1, ATP1A3, CELF4, VDAC1, MAU2, NEK2

Column: pnas.2206758120.sd14.xlsx-Dataset_S14-Unnamed_397
Caption: Dataset S014 (XLSX)  Click here for additional data file
Genes (7): UBA1, ATP5ME, TNIK, CDKL5, WAC, INTS7, SETBP1

Column: pnas.2206758120.sd14.xlsx-Dataset_S14-Unnamed_398
Caption: Dataset S014 (XLSX)  Click here for additional data file
Genes (7): PIK3CA, KATNAL2, FLVCR1, LTBP3, KIF5A, DNAAF10, GAK

Column: pnas.2206758120.sd14.xlsx-Dataset_S14-Unnamed_399
Caption: Dataset S014 (XLSX)  Click here for additional data file
Genes (7): LCT, PTPN14, CTBP1, TSHZ1, TBL1XR1, WEE1, POLI

Column: pnas.2206758120.sd14.xlsx-Dataset_S14-Unnamed_400
Caption: Dataset S014 (XLSX)  Click here for additional data file
Genes (7): ZBED1, MAST4, RTN3, LETM1, C18orf54, ACTL6A, KCTD3

Column: pnas.2206758120.sd14.xlsx-Dataset_S14-Unnamed_401
Caption: Dataset S014 (XLSX)  Click here for additional data file
Genes (7): ULK2, USH2A, PUF60, ADD1, FXR1, ZBTB18, TCF4

Column: pnas.2206758120.sd14.xlsx-Dataset_S14-Unnamed_402
Caption: Dataset S014 (XLSX)  Click here for additional data file
Genes (7): RTTN, EPRS1, DCUN1D1, ZGPAT, MPRIP, HTT, BAZ1B

Column: pnas.2206758120.sd14.xlsx-Dataset_S14-Unnamed_403
Caption: Dataset S014 (XLSX)  Click here for additional data file
Genes (7): ZNF219, LHX2, YEATS2, BMPR2, CRMP1, ZNF407, BPNT1

Column: pnas.2206758120.sd14.xlsx-Dataset_S14-Unnamed_404
Caption: Dataset S014 (XLSX)  Click here for additional data file
Genes (7): PCDH10, MIA3, MAB21L2, TSHZ1, ATP11B, WFS1, ZNF239

Column: pnas.2206758120.sd14.xlsx-Dataset_S14-Unnamed_405
Caption: Dataset S014 (XLSX)  Click here for additional data file
Genes (7): ZNF276, NFATC1, POU3F2, ATP2A2, EIF2B5, ABLIM2, FAM177B

Column: pnas.2206758120.sd14.xlsx-Dataset_S14-Unnamed_406
Caption: Dataset S014 (XLSX)  Click here for additional data file
Genes (7): DVL3, PCNX3, DISP1, DAGLA, WDR1, PLPP2, ZNF32

Column: pnas.2206758120.sd14.xlsx-Dataset_S14-Unnamed_407
Caption: Dataset S014 (XLSX)  Click here for additional data file
Genes (7): POLRMT, PTPRS, ZNF384, TLR5, AP2M1, QDPR, MRTFB

Column: pnas.2206758120.sd14.xlsx-Dataset_S14-Unnamed_408
Caption: Dataset S014 (XLSX)  Click here for additional data file
Genes (7): ZNF398, MISP, ULK1, SUSD4, LAP3, EZH2, EIF4G1

Column: pnas.2206758120.sd14.xlsx-Dataset_S14-Unnamed_409
Caption: Dataset S014 (XLSX)  Click here for additional data file
Genes (7): ARID3A, ZNF565, PSMD2, U2AF2, SGSM2, RPL9, CAPN8

Column: pnas.2206758120.sd14.xlsx-Dataset_S14-Unnamed_410
Caption: Dataset S014 (XLSX)  Click here for additional data file
Genes (7): NVL, TCF3, UCHL1, EIF4A2, RIMBP2, ZNF576, TRIM8

Column: pnas.2206758120.sd14.xlsx-Dataset_S14-Unnamed_411
Caption: Dataset S014 (XLSX)  Click here for additional data file
Genes (7): SENP2, WDR26, MFHAS1, LIMCH1, ZNF652, BRD1, REXO1

Column: pnas.2206758120.sd14.xlsx-Dataset_S14-Unnamed_412
Caption: Dataset S014 (XLSX)  Click here for additional data file
Genes (7): CLEC16A, DLGAP3, ETV5, ZNF668, DNAH14, TMEM33, DOT1L

Column: pnas.2206758120.sd14.xlsx-Dataset_S14-Unnamed_413
Caption: Dataset S014 (XLSX)  Click here for additional data file
Genes (7): NRXN3, ATP8A1, CACTIN, MTA1, ACAP2, LBR, ZNF839

Column: pnas.2206758120.sd14.xlsx-Dataset_S14-Unnamed_414
Caption: Dataset S014 (XLSX)  Click here for additional data file
Genes (7): PUM2, AAMDC, KDM4B, KCTD8, EPHX1, ATP13A3, PUM1

Column: pnas.2206758120.sd14.xlsx-Dataset_S14-Unnamed_415
Caption: Dataset S014 (XLSX)  Click here for additional data file
Genes (7): GABRA4, ARIH1, AASDH, OPA1, CDC42BPA, LLGL1, ADAMTS10

Column: pnas.2206758120.sd14.xlsx-Dataset_S14-Unnamed_416
Caption: Dataset S014 (XLSX)  Click here for additional data file
Genes (7): FRYL, UBXN7, ZNF678, AASDHPPT, ACTG1, ZMIZ1, OLFM2

Column: pnas.2206758120.sd14.xlsx-Dataset_S14-Unnamed_417
Caption: Dataset S014 (XLSX)  Click here for additional data file
Genes (7): COL5A3, SENP5, ABCA3, YY1, EXOC1, UBE3B, PRSS38

Column: pnas.2206758120.sd14.xlsx-Dataset_S14-Unnamed_418
Caption: Dataset S014 (XLSX)  Click here for additional data file
Genes (7): WNT9A, BRPF1, ICAM1, PAICS, ABCB10, DLG1, TSC22D1

Column: pnas.2206758120.sd14.xlsx-Dataset_S14-Unnamed_419
Caption: Dataset S014 (XLSX)  Click here for additional data file
Genes (7): C1orf35, NSD2, ZFR, ADGRL3, AP2B1, ABCE1, ZNF490

Column: pnas.2206758120.sd14.xlsx-Dataset_S14-Unnamed_420
Caption: Dataset S014 (XLSX)  Click here for additional data file
Genes (7): ABHD12, HTT, RUFY3, PTK2, NACC1, SRC, GUK1
